Paper: PMC3675130
Source: Rummagene, which extracts columns of genes from supplementary tables. Genes are given as human symbols even where the study used another organism, and not in the table's order.

Column: pone.0065396.s007.doc-0-
Caption: , S1, S2, and **S3**  SNP Associations of Genes in “NRAGE Signals Death through JNK”.(DOC)  Click here for additional data file
Genes (17): ABR, AKAP13, ARHGEF11, ARHGEF12, ARHGEF16, ARHGEF17, ARHGEF18, ARHGEF3, ARHGEF4, ARHGEF7, BAD, ECT2, FGD2, FGD3, FGD4, ITSN1, KALRN

Column: pone.0065396.s007.doc-0-5
Caption: , S1, S2, and **S3**  SNP Associations of Genes in “NRAGE Signals Death through JNK”.(DOC)  Click here for additional data file
Genes (19): MCF2L, NET1, NGEF, NGF, NGFR, OBSCN, PLEKHG5, PREX1, RAC1, RASGRF1, RASGRF2, SOS1, SOS2, TIAM1, TIAM2, TRIO, VAV1, VAV2, VAV3

Column: pone.0065396.s009.doc-0-
Caption: **Table S5**  Comparison of “ABC Transporters” Pathway Genes Between Never-smoker and Ever-smoker.(DOC)  Click here for additional data file
Genes (38): ABCA1, ABCA10, ABCA12, ABCA13, ABCA2, ABCA3, ABCA4, ABCA5, ABCA6, ABCA8, ABCA9, ABCB1, ABCB10, ABCB11, ABCB4, ABCB5, ABCB8, ABCB9, ABCC1, ABCC10, ABCC2, ABCC3, ABCC4, ABCC5, ABCC6, ABCC8, ABCC9, ABCD2, ABCD3, ABCD4, ABCG1, ABCG2, ABCG4, ABCG5, ABCG8, CFTR, TAP1, TAP2

Column: pone.0065396.s005.doc-0-
Caption: , **S1**  SNP Associations of Genes in “VEGF Signaling Pathway”.(DOC)  Click here for additional data file
Genes (31): AKT1, AKT2, AKT3, BAD, CASP9, CDC42, CHP2, HSPB1, KDR, KRAS, MAP2K1, MAPK1, MAPK13, MAPK14, MAPKAPK2, MAPKAPK3, NFAT5, NFATC1, NFATC2, NFATC3, NFATC4, NOS3, PIK3CA, PIK3CB, PIK3CD, PIK3CG, PIK3R1, PIK3R3, PIK3R5, PLCG1, PLCG2

Column: pone.0065396.s005.doc-0-5
Caption: , **S1**  SNP Associations of Genes in “VEGF Signaling Pathway”.(DOC)  Click here for additional data file
Genes (31): JMJD7-PLA2G4B, PLA2G12A, PLA2G1B, PLA2G2A, PLA2G2C, PLA2G2D, PLA2G2E, PLA2G2F, PLA2G3, PLA2G4A, PLA2G4E, PLA2G5, PLA2G6, PPP3CA, PPP3CB, PPP3CC, PPP3R1, PPP3R2, PRKCA, PRKCB, PTGS2, PTK2, PXN, RAC1, RAC2, RAF1, SH2D2A, SHC2, SPHK1, SRC, VEGFA
